Paper: PMC4503803
Gene lists read by software from the paper's tables and supplementary files (Rummagene). Names were converted to human gene symbols, whatever the organism studied; row order is not kept.

Column: mmc1.docx-1-Gene
Caption: Supplementary Tables 1–7 and Supplementary Figures 1–5
Genes (184): ABCA1, ADAMTS1, ADGRG1, ALDOC, AQP4, ARG1, ARHGAP12, ARHGAP5, ASPH, ATP8A2, BASP1, BHLHE41, BIN1, C1QA, C1QB, C1QC, CABLES1, CCL1, CCL13, CCL14, CCL15, CCL16, CCL17, CCL18, CCL19, CCL2, CCL20, CCL22, CCL23, CCL24, CCL26, CCL8, CD163, CD34, CD68, CD74, CD86, CHN2, CHST7, CLDN5, CRYBB1, CSF1R, CSPG4, CST3, CTSD, CTSF, CTSS, CTTNBP2NL, CX3CR1, CXCL10, CXCL11, CXCL13, CXCL2, CXCL3, CXCL9, EGR1, EPN2, ETV5, EYA4, F11R, FADS1, FCGR1A, FCGR2A, FCGR2B, FCGR3A, FCGR3B, FGFR3, FN1, FRMD4B, GAB1, GABRA1, GAL3ST1, GFAP, GJB6, GOLM1, GPR34, HEXB, HLA-DMA, HLA-DMB, HLA-DOB, HLA-DPA1, HLA-DPB1, HLA-DQA2, HLA-DQB1, HLA-DQB2, HLA-DRA, HLA-DRB1, HLA-DRB3, HLA-DRB4, HLA-DRB5, HPGDS, HSPA1A, IGF1, IL10, IL12A, IL12B, IL15, IL18, IL1A, IL1B, IL1RN, IL23A, IL6, JAM2, JUN, KCNQ2, KHDRBS3, LAG3, LGMN, LRRC3, LRRC8A, LTC4S, MAFB, MAG, MAL, MBP, MEF2A, MEF2C, MERTK, MOBP, MOG, MRC1, MSR1, MYO1B, NEFL, NOS2, NPL, NPNT, NUAK1, OCLN, OLFML3, P2RY12, P2RY13, PAK1, PDGFA, PDGFB, PDGFC, PECAM1, PLXDC2, PMP22, PTPRC, RAB3IL1, RAP1GDS1, RETNLB, RGMB, RHOB, RNF180, RTN1, RTN4RL1, SALL1, SALL3, SCARB2, SCOC, SERPINE2, SLC12A2, SLC12A5, SLC1A2, SLC1A3, SLC2A5, SLC7A8, SLCO2B1, SNAP25, SOX10, SPHK1, SPIRE1, SPSB1, SV2B, SYNGR1, SYT1, TANC2, TEK, TGFB1, TGFBR1, TIMP2, TLR3, TMCC3, TMEM100, TMEM119, TMEM144, TNF, TRIM47, TSPAN7, USP2, VWF

Column: mmc1.docx-2-Master_regulators
Caption: Supplementary Tables 1–7 and Supplementary Figures 1–5
Genes (106): ATF4, BACH1, BATF, BATF3, BCL3, BCL6, BMAL2, BNC2, BPNT1, CASZ1, CBFB, CEBPB, CEBPD, CREB3L2, DACH2, DLX6, DOT1L, DRGX, DUSP12, E2F6, ELF4, ELK3, FLI1, FOS, FOXC1, HEYL, HHEX, HIF1A, HLA-DQB2, HLX, HOXD4, IFI16, IKZF1, INF2, IRF1, IRF5, IRF8, JUNB, KLF12, KLF6, LYL1, MAF, MAFB, MAFF, MYC, NEUROD6, NEUROG2, NFATC2, NFATC3, NFE2, NFIL3, NFKBIA, NFKBIZ, NONO, NR3C2, PARP12, PLEK, PRDM16, PRDM4, RNASE2, RNF113A, RREB1, RUNX1, RUNX3, SATB2, SF3A2, SIX4, SLC29A3, SLC4A10, SOX11, SOX15, SOX4, SP100, STAT3, STAT4, STAT5A, STAT6, TAL1, TBX15, TBX3, TEAD4, TFDP3, TIAL1, U2AF1L4, WDHD1, XBP1, ZC3HAV1, ZFP36, ZFP36L1, ZFP36L2, ZFPM2, ZIC1, ZNF14, ZNF189, ZNF248, ZNF32, ZNF366, ZNF425, ZNF521, ZNF526, ZNF628, ZNF687, ZNF696, ZNF776, ZNF821, ZSCAN16

Column: mmc1.docx-3-ATF4
Caption: Supplementary Tables 1–7 and Supplementary Figures 1–5
Genes (39): BACH1, BATF, BATF3, BCL3, BCL6, CBFB, CEBPB, ELK3, FOS, HIF1A, HOXD4, IFI16, IKZF1, IRF1, IRF8, JUNB, LYL1, MAF, MAFB, NFATC2, NFATC3, NFE2, NFIL3, NFKBIZ, NR3C2, PARP12, PRDM4, RREB1, RUNX1, RUNX3, SPI1, STAT3, STAT4, STAT5A, STAT6, TAL1, XBP1, ZFPM2, ZNF687
